Paper: PMC4764585
Source: Rummagene, which extracts columns of genes from supplementary tables. Genes are given as human symbols even where the study used another organism, and not in the table's order.

Column: elife-11615-fig4-data1.xlsx-ChIPseq_accession_numbers-TF
Caption: fruit fly embryos, and CEBPA, FOXA1 and HNF4A in mammalian livers (Materials and methods; **Figure 4—source data 1**)  Accession numbers used in ChIP-seq analyses.DOI: http://dx.doi.org/10.7554/eLife.11615.013
Genes (5): CEBPA CTCF FOXA1 HNF4A TWIST1
